Source: Rummagene, which extracts columns of genes from supplementary tables. Genes are given as human symbols even where the study used another organism, and not in the table's order.

Genes (14): TRAF3, JAK1, AIMP2, TRIM41, PIAS1, MARCHF8, DNMT3B, DNAJC3, TRIM25, TRIM35, TRIM32, PSMD12, NBR1, TRIM22
Column: main.nxml--Host_protein
Caption: or host proteins function frequently in the process of viral and host protein interactions (**Table 1**)  The role of posttranslational modifications (PTMs) in viral and host protein interactionsCRL4sTRIM35TRAF3JAK1TRIM32NBR1TRIM22TRIM41PSMD12MARCH8P58IPKTRIM25DNMT3BAIMP2PKCδPIAS1

Paper: PMC10134199
